Paper: PMC7602908
Source: Rummagene, which extracts columns of genes from supplementary tables. Genes are given as human symbols even where the study used another organism, and not in the table's order.

Column: ott-13-10889.nxml--GeneSymbol
Caption: shown in Figure 1F. The top ten up-regulated and down-regulated circRNAs are shown in **Table 1**  The Top 10 Up- and Down-Regulated circRNAs Ranked by Fold Changes in Microarray DataCNOT6LFAM126AJA760602AASDHDUS2C1orf63CHD9CSPP1ZFRSIAETADA2ADDX17TRIOLINC00618NEDD4LGPR137BANKRD27MYH9
Genes (16): ZFR, HYCC1, SIAE, GPR137B, RSRP1, NEDD4L, AASDH, DDX17, CNOT6L, ANKRD27, TADA2A, DUS2, MYH9, CSPP1, CHD9, TRIO
